Source: Rummagene, which extracts columns of genes from supplementary tables. Genes are given as human symbols even where the study used another organism, and not in the table's order.

Genes (7): SDHA, ACTB, GUSB, RPL4, HPRT1, RPL5, GAPDH
Column: Data_Sheet_1.docx-0-Abbreviation; Data_Sheet_1.docx-2-Genes
Caption: after an RNA integrity test with agarose gel electrophoresis showed that it was eligible (**Supplementary Figure 1**)  Click here for additional data file

Genes (8): RPL4, HPRT1, GUSB, GAPDH, ACAN, SDHA, ACTB, RPL5
Column: Data_Sheet_1.docx-1-Genes
Caption: after an RNA integrity test with agarose gel electrophoresis showed that it was eligible (**Supplementary Figure 1**)  Click here for additional data file

Paper: PMC7772434
